Paper: PMC8494784
Gene lists read by software from the paper's tables and supplementary files (Rummagene). Names were converted to human gene symbols, whatever the organism studied; row order is not kept.

Column: fmed-08-746298.nxml--Unnamed_0
Caption: for the following genes: GAPDH, LGR5, EpCAM, KRT19, HNF1β, HNF4A, ALB, NTCP, and CYP3A4 (**Table 1**)  Primer sequences for real-time PCR analysisALBNTCPCYP3A4LGR5EpCAMKRT19HNF1βHNF4AGAPDH
Genes (7): SLC10A1, GAPDH, KRT19, LGR5, ALB, CYP3A4, HNF4A
